Paper: PMC8177045
Source: Rummagene, which extracts columns of genes from supplementary tables. Genes are given as human symbols even where the study used another organism, and not in the table's order.

Column: v1.xml-Table_4-Gene
Genes (17): ACBD6 ACOX3 ATAD3C BCAT1 CACNA2D1 CEP104 FIGNL1 IGF1R KLHL30 LCP1 PCDHA3 PCSK2 PTK6 TBX18 TENM4 TNFRSF1A UBR4
